Paper: PMC4745727
Gene lists read by software from the paper's tables and supplementary files (Rummagene). Names were converted to human gene symbols, whatever the organism studied; row order is not kept.

Column: oncotarget-06-29296.nxml--Factor
Caption: those harvested from NAC patients showed significant increased levels of certain factors including IL-1β, IL-**4**  Significant differences in levels of factors in wound fluid in relation to pathological typeCX3CL1CXCL1CXCL5CXCL6CXCL11CXCL12CXCL13CCL1CCL3CCL8CCL11CCL13CCL20CCL24CCL25CCL26CCL27MMP-7
Genes (18): CCL1, CCL11, CCL13, CCL20, CCL24, CCL25, CCL26, CCL27, CCL3, CCL8, CX3CL1, CXCL1, CXCL11, CXCL12, CXCL13, CXCL5, CXCL6, MMP7
